Gene lists read by software from the paper's tables and supplementary files (Rummagene). Names were converted to human gene symbols, whatever the organism studied; row order is not kept.

Genes (32): OR2B2, PLA2G2D, OR2B6, IL2, SOX8, TLX1, CCL21, FOXE3, HS3ST3A1, ATP1A4, TRPC3, HTR3E, TUBA3E, CD207, SLC6A11, BMX, SIAH3, SH2D7, CD1E, CD1B, BEND4, KCNH8, TMSB15A, CD70, CTCFL, RGS21, HRCT1, CITED1, IRF4, CD96, CD40LG, SYCP3
Column: CNCR-131-e70130-s004.xlsx-Upregulated_CAnonprod-GeneSymbol; CNCR-131-e70130-s004.xlsx-Upregulated_CAnonprod-Ensembl_IDs

Genes (108): PAX3, LGALS7, ANKRD30A, KRT4, CXCR1, XIRP2, A2ML1, FFAR2, CYP2A7, LGALS7B, S100A12, RPE65, HLA-DRA, PGA3, ANKFN1, CHRNA4, TP63, SFTPA1, SYNM, DES, SLC27A5, HEMGN, SPRR2A, GLYAT, ADGRA1, UROC1, CYP3A43, PPBP, MUC21, HCAR3, TGM3, S100A2, CKM, CEACAM3, PADI3, KRT14, LIPF, STYXL2, ARID3C, TGM5, TMPRSS15, NR1I3, CXCR2, AMDHD1, HJV, ADGRF1, CXCL1, KRT5, S100A8, ALB, KLK5, ACSM2A, CGB5, PADI1, ART3, ALPG, ZP2, NOX1, FCN2, PPY, GKN1, BHMT, SFTPA2, NPIPA8, CNDP1, FGF19, OR2W3, GYS2, CELA2B, PGA4, KRT81, FETUB, KRT6C, LPA, CA1, SMYD1, RAET1G, MLIP, CLDN3, NFKBIL1, CLCA1, HBG2, ACOX2, SLC22A10, ACTA1, SLC4A1, HAO2, PROZ, SFTPC, ALAS2, DNAH2, MYH7, IL1R2, HBG1, AHSP, KRT6A, PROK2, RBM46, EEF1A2, LYPD2, CLCA2, AHSG, CASP14, KRT13, LCT, DMGDH, CYP1A1, PAX7
Column: CNCR-131-e70130-s004.xlsx-Down_CAnonprod-SYMBOL

Genes (107): LCT, LYPD2, KRT81, FGF19, PROZ, HLA-DRA, ART3, NPIPA8, KRT6A, SLC27A5, CYP3A43, LGALS7B, KRT6C, PPY, TGM5, TP63, RAET1G, ARID3C, ALB, HJV, TMPRSS15, NOX1, ACOX2, CGB5, SFTPC, HBG1, MLIP, CYP2A7, PAX3, TGM3, ZP2, GKN1, S100A8, KRT4, PROK2, CXCR1, RBM46, ADGRA1, CXCR2, ALAS2, KRT13, FETUB, PADI3, HAO2, CLCA1, HEMGN, SPRR2A, ADGRF1, ACTA1, SLC4A1, SFTPA2, STYXL2, GYS2, IL1R2, LIPF, EEF1A2, MYH7, AHSG, NFKBIL1, OR2W3, CASP14, NR1I3, CEACAM3, CYP1A1, PADI1, UROC1, SLC22A10, KLK5, FCN2, SMYD1, SFTPA1, CLCA2, HCAR3, CXCL1, ACSM2A, RPE65, XIRP2, AMDHD1, ANKRD30A, PGA3, ANKFN1, DES, S100A2, CKM, CHRNA4, CLDN3, A2ML1, SYNM, DNAH2, MUC21, FFAR2, PAX7, PPBP, PGA4, CA1, S100A12, AHSP, CNDP1, KRT5, DMGDH, LPA, CELA2B, ALPG, GLYAT, KRT14, HBG2, BHMT
Column: CNCR-131-e70130-s004.xlsx-Down_CAnonprod-Ensembl_IDs

Paper: PMC12579789
